Source: Rummagene, which extracts columns of genes from supplementary tables. Genes are given as human symbols even where the study used another organism, and not in the table's order.

Genes (5): ATXN1, ATXN3, ATXN7, CACNA1A, DMPK
Column: pcbi.0030235.sd001.doc-0-Disease
Caption: inherited number of repeats L0, and the mechanism parameters (see Materials and Methods and **Text S1**)  Detailed Derivation of the Model Equations and Model Parameter Fitting(410 KB DOC)  Click here for additional data file

Paper: PMC2082501
